Gene lists read by software from the paper's tables and supplementary files (Rummagene). Names were converted to human gene symbols, whatever the organism studied; row order is not kept.

Genes (1950): INHBC, PRPF31, SLC6A12, KLRC3, WDR43, SYT16, SLC1A3, SIRT1, ZNF655, PTGER2, FRK, TCEAL8, BTN2A1, WDR47, ENTREP1, TAOK2, TNFSF15, NAT2, KLHL11, ZNF630, MESP1, ZNF786, CPEB2, NNMT, TNRC18, CCIN, ZC3H12C, KRT75, MEX3A, DNAH11, SH2D1B, UBXN7, CXCL10, H3C2, TBC1D16, WHR1, BARX2, TG, ZNF438, ZNF665, PLEKHA4, WNT5A, C10orf95, GAS1, WNK4, ZNF763, NBPF11, GPAT3, TPRG1, SPATA2L, BCL11A, TRIM6, LMNB1, LIME1, ZNF462, SAA2, DHRS2, FBXO33, GJA5, DBP, H2AC4, PGCKA1, NXF1, CCR3, CLEC2B, HECTD4, EDA2R, ZNF28, KDM6A, RHEBL1, PRKCQ, GNRH1, UCK2, HPDL, B3GNT4, PRX, ZNF324B, ZNF391, SORBS1, SMURF1, STEAP1, AMPH, POU3F1, RASGRP1, NMRAL1, GSK3B, MRPL23, ZNF585A, LAMB4, L3HYPDH, PPM1B, TRIM11, KIAA1958, TNS3, ANKRD65, SLC12A8, RAPGEF2, TRIM55, CCDC13, GRAMD2B, FHIP1B, AFDN, EPG5, CHRNA10, DTD2, ZNF467, PPP4R4, ARHGEF39, ACTL10, CTTNBP2, OTUD3, KPRP, PMAIP1, MIGA2, ZNF71, LYN, TMEM37, SPRING1, TESK2, ZSCAN31, FCHSD1, FUT1, VCPIP1, TET3, NUTM2B, TRAF6, DNMBP, FLCN, PSTPIP2, ASPA, ZBTB37, LOC102724594, NECTIN1, HLF, TBC1D22B, ZSWIM6, TNRC6C, TEP1, KANK1, MBP, MYO10, AGAP2, AZGP1, HOXA1, MTMR3, TP53INP1, SLA, NRROS, PDCD6, NAV1, RBM33, CCNT1, DENND2D, RTN4RL1, JPH3, PFKFB3, LMTK2, TCF4, RAPSN, ZNF141, TCEAL1, VAMP1, CFAP300, HIC2, ZSCAN25, FAM86B2, GOLGA8K, TMEM170A, NKX3-1, XKR9, GMPR2, CLDN8, SAMD8, KRT34, UHRF1, NBPF14, OVOL2, NECTIN2, USP42, DUOXA1, AHNAK, MFNG, IZUMO1, RPTN, TEC, BTBD19, PLEKHG2, IFT38, CYSRT1, HSD11B1, BTAF1, MOBP, RELB, TAF6L, CRYBG3, PAK5, CALHM2, KCTD10, BCORL1, HK2, MAFA, CCNYL1, H2AC18, ST6GAL1, PLAAT2, HIPK3, EPN3, KLHL25, ZNF626, ACOT12, EPHB3, ST6GALNAC5, ANGPT1, TRAM1L1, CCNG2, H3C11, STAT2, DOHH, TBX19, NHLH2, N4BP3, ECM2, CH25H, FHIP2A, CCDC28B, GMNC, CLDN1, CAPNS2, LRRC70, ARL4A, SPSB1, CA2, KCNE4, SLC16A14, NFATC2, MPRIP, TMT1A, CCSAP, DHRS1, TOB2, WWTR1, ZFP36, XIAP, RGPD5, H1-4, TFAP2A, CREBRF, TFEB, SLC52A3, CTTN, EP300, C8orf58, ZNF749, ATP8B4, FZD2, CHCHD4, ZNF121, NEDD9, DUSP5, IL12RB2, HRCT1, SLC19A3, SAMD4B, FLRT2, BCL10, PPP1R15A, SELPLG, EPN2, TSEN2, TPRN, BDKRB1, GUCA1B, ZXDB, CAMKK1, TIGD3, DDR2, BFSP1, HDAC9, KIAA0232, TNFRSF11A, STARD5, RAB11FIP3, SMAD6, MYH15, DKK1, KLHL24, SAV1, FOXE1, NUDT10, PALLD, DCP1A, STYK1, HAPSTR1, ECM1, AGO2, DHRS4, KLHL15, STAP1, SPINK7, HYCC2, CXCR2, UBN1, ANKRD50, EVA1C, CD3E, IZUMO4, PSRC1, ARSI, THNSL1, RHOH, N4BP2L1, TLL1, PHLPP2, SLC2A3, SCRIB, TMPRSS11A, RAD54L2, UBXN10, MT-ND6, FSD1L, BICC1, BEST1, PPP1R15B, GNRHR, PMS1, EPB41L4A, UBE2O, PLEKHO1, MAP3K14, PLAGL2, CYP2C8, CXCL3, IRAK2, OVOL1, TNFRSF10B, NT5DC3, E2F7, NRF1, SPTLC2, TNFSF18, CALHM5, GAB1, ALAS1, CXADR, WNT7A, PCDH10, ZNF708, FRMD8, WNT2B, TGFA, BTN3A3, ZGPAT, TMCC3, DFFB, TRERF1, CCDC93, CLEC18B, PDP1, ZNF160, ZNF23, MROH2A, BATF, ZNF549, RSRP1, LIFR, ANKRD31, PXT1, H2BC7, DCP2, PPFIA4, DCUN1D3, SLC46A3, TJP2, HAS2, P2RY11, MTFR2, MFHAS1, NEB, RPL36A, FBXL18, ADAMTS9, AFF4, ANKRD12, ZNF721, COX6B2, IL20, MIDEAS, TLR6, RBM15, ALPK3, PRIM1, CXCL2, DUSP2, CRY2, TMEM217, FAT2, LDLRAD3, DDIT3, NFKB1, IRF2BP2, CD83, H2AC12, TOP3A, S100A7, ALKBH5, HNRNPR, HBEGF, USH1G, YRDC, TPH1, CRYGS, GOLGA3, PALS2, TERT, EAF1, HR, RHCG, RIMKLA, ZNF217, LRRC8D, ULK1, ZBTB6, CPXCR1, NECTIN4, FOXP4, FGFRL1, EMP1, ITGA9, TNFRSF10D, SENP5, BCL2L2-PABPN1, CHST15, SCN2A, GADD45B, GCNT3, ANKRD18B, IRAK1BP1, IL1RN, CPLANE2, SSH1, PSMA2, HS3ST2, BCL2L11, KCNJ15, TSPAN10, CPED1, CENPI, GBP2, H2BC17, ADAT3, ESR1, RAB33B, GRB7, FAM120B, CERT1, ETNK1, DPYSL3, IL36R, CD7, RRAGC, IRGQ, THEMIS2, IRF6, IQANK1, SLC16A6, GIMAP2, DNAJC5, SCNN1G, NCOR2, DAPK1, LRIG2, CIMAP1C, SECISBP2L, KIT, LRRK2, PGF, IFI16, MREG, TIAM1, FAM219B, RIN1, KLRG2, PYGM, ELP5, CYTH2, USP51, GPAT4, KCNN4, SCAF4, SH3RF1, ING2, ANKUB1, CBR1, THAP7, ZDBF2, NCOA7, ZNF808, SLC46A1, RBM48, MUC15, MRC1, ISM1, SLC9A1, PIM2, GUCY1A2, ZBTB46, HCAR3, ZNF239, RBBP8NL, TRIM25, ZC3H12A, KCNJ14, SLC29A2, CDKN1C, ZNF430, ZBTB16, CNNM4, TTLL3, POM121, B3GALNT2, WDR27, MARK2, DLX3, UNC13C, TMEM236, NDUFS1, MKNK2, UBE3D, CTSK, MNT, SHISA9, C2CD2L, LRRC39, KCTD2, ZFYVE27, LYPD6B, PLK3, ZCCHC2, LRRC4, ADRA1B, TERB1, TRPV1, TRIM23, SYNJ1, DMTF1, IFI27L2, BRPF3, MPP4, SNRK, SOX9, ZNF85, NOTCH2, CRISPLD2, BTG2, TBX1, GPRASP1, GIMAP8, NTHL1, CFAP92, APOB, PNRC1, EPHA1, LCOR, RCOR1, DIS3L, H2BC10, FAM222B, RBM20, PBX1, LMO2, MRPL38, DDIT4, MYADM, SLC19A1, SERINC5, ZFP69, B3GNT2, ZNF592, CMBL, ZNF699, KCNK13, FOXN1, CFAP70, CDC42BPB, EME1, MT-ND4, HSF2BP, DGKE, CLDN15, ST8SIA5, GCNT4, ZNF562, PTK2B, POU5F1, USP49, EGR2, SLC22A15, DEFB1, TICAM1, H4C3, H4C1, DLX2, GPR15LG, RBM12B, NFE2, ZNF736, PRDM5, LYPD6, CDAN1, MAFG, HSH2D, GBA2, ZNF276, RASSF3, PRNP, ARK2N, G0S2, ENTPD1, H3C12, SPHK1, RAB43, ZNF280C, GPD1, GADD45G, TP53BP2, C2orf66, CDCP1, TOR4A, PCDH18, OSR1, KCNC4, C2orf72, TIGAR, EFNA1, PAPOLG, AKIRIN1, H2AC8, KCNB1, ZFYVE1, ZBTB49, MAFF, IL7R, ZNF35, SERTAD1, ICOSLG, GJB6, SH2D4A, SLC28A3, LRFN1, ABCA9, FNIP1, PLEKHA8, AXIN2, GRHL3, ZNF385A, ZHX1-C8orf76, CYP2R1, DOCK10, ALDH1A3, TRIM62, CREB5, GRAMD2A, FLACC1, CDH10, SUSD6, PSME1, HIPK1, CEACAM5, STBD1, PSCA, APCDD1, CLIP2, ZNF66, STIMATE, EYA4, PFDN5, RASA1, REST, CHD5, NEIL1, BARD1, ZBTB7C, SETD1A, UBAP1L, NAB2, C14orf93, BHLHE40, ZNF678, DNAJB5, NPC1, COG5, GNG5, ZFYVE26, IL36G, BACH2, RARG, NUFIP2, FAM234B, EVA1A, CSPG5, DEPTOR, DNASE1, VHL, USP53, THTPA, LIF, GRPEL2, RTN4R, SIAH2, FPGT-TNNI3K, OSBPL7, NFKBIZ, TUFT1, PRDM2, CDK20, ABTB2, GOLGA6B, KCNMB3, HRAS, MT-CO1, SLITRK5, AKAP12, SPRR5, ZNF461, ABCD1, SULT1E1, NPIPB5, ELF4, GFOD1, SHC4, GATA3, FAM222A, CRKL, POP1, UNC119, AOC2, GLIS3, APAF1, VCL, NPPB, B3GNT9, IFNL2, CBLB, RNF19A, ZBTB3, ZNF791, SIK3, MLPH, AMMECR1L, ADAM32, ANKLE2, CRB1, GEM, AMIGO2, TRIM52, OPCML, ITPKC, GABRR2, EPHA4, C1R, TRIM65, SHISA2, RNH1, RUNDC1, GPR68, ZNF92, MAP1A, VAMP2, GCH1, A2ML1, TMCO6, MOCS1, FERMT2, FGD2, APOL3, PGBD5, MT-CO2, CCDC125, SPATA2, CCDC78, ZNF254, GPR141, TBL1XR1, CEP170, PAQR7, F3, OVCH1, THBD, UHMK1, ATP8B3, NLRP3, PHLDA3, LATS1, CDC7, EXOC8, FZD9, NRIP3, MGAM, S1PR5, TMEM51, ENDOV, FOSL1, EFS, IFFO2, PRRC2B, RNF122, ZFP2, ZNF737, MECOM, H3-7, ETFBKMT, RSBN1, SYNJ2, CEP170B, KLHL28, HHIPL2, H2AC7, FILIP1L, TMEM127, NEIL3, L3MBTL3, ZBTB5, ADRA2C, PDK1, DHDH, IL18BP, DOT1L, PRICKLE2, DOCK8, DSE, ERN1, PANX1, TNKS2, RBM14, RSKR, SNAI2, E2F5, SALL2, GPR157, USP13, OSGIN1, ZNF805, RBM43, MT-ND1, IFIH1, AP5B1, ZNF33B, FGD3, DYRK2, QRICH2, STX12, MT-ND3, MAP7D1, BACC1, ST8SIA1, SERPINB2, PHF13, SKIC2, ELL, TRAF1, LPIN2, SAMD4A, RELT, RC3H1, CTDP1, ARHGEF35, MPZL3, FAM107B, POM121C, SNAPC5, RIBC2, ZNF91, GPX8, MNS1, ETV5, TMEM158, NBPF19, KHNYN, PDPK1, VPS53, PEAK1, USP43, GPRC5A, GPR135, EEPD1, FNDC7, PLEKHM1, B4GALT5, HYLS1, ADAMTS15, RYBP, TINCR, ZNF841, HEXIM2, ZNF14, TUBB2A, NCEH1, HSPBAP1, AOC3, CBFA2T2, SLC34A1, NOCT, ZSCAN29, FOXO1, VAV3, PRR14L, HS3ST3A1, TOE1, PPARGC1A, ABL2, FAM229A, ARK2C, PPAN, FUT2, C19orf44, AMH, H4C2, GEMIN6, CHSY1, FSD2, PDE4A, NAPSA, TMPRSS11D, ENTPD2, RETREG1, BAHD1, NFKBID, NDRG1, HBP1, TESK1, SSBP2, INSIG2, ZNF470, SLC8B1, WDR76, ST3GAL6, SP4, FZD4, CACNA2D3, PDLIM2, SPRED1, BNIP3L, BCL2A1, MAF, ZNF396, CYP3A5, SERPINB9, LIPE, FARP2, RASEF, SPICE1, MT-ATP8, SDC4, ZNF12, ZMYM3, PPM1J, CDKN2C, ETS1, C4orf54, PTPRE, DCP1B, NR1D1, CHTF8, MT-ND2, PKD1L1, ZCCHC24, CYYR1, DNAH12, TP53AIP1, TBX3, MAMDC2, DEPP1, PAQR6, KHDC1, AQP3, CBFA2T3, LATS2, KDM7A, KLHL23, H3C10, PARN, MT-ND4L, CRTAM, MTG1, DMPK, ECHDC3, SLC2A5, SOWAHB, SLC45A4, SERPINI1, KLC1, RNF38, PLAUR, MTA3, CCNT2, MEF2D, TIPE3, DOK4, NSG2, STX3, WTIP, COL1A1, FBXL14, FN3K, SNCAIP, CCNJ, MYOT, PER2, GPR37, PAK3, H2AC13, STX11, TLNRD1, GPR146, TRAPPC5, TNFAIP3, CFAP126, RBM38, LIPH, HIF1AN, SLITRK1, TAS1R3, STK35, SNX9, RIMS3, ANGPTL4, PYHIN1, NFYA, STK17B, SLCO5A1, DLK2, RAB19, MTSS1, SERTAD2, DISP3, SLC29A3, NODAL, CCL20, IRAG2, ZNF212, PGLYRP3, NEK6, SYTL5, DENND11, DGCR8, AXIN1, ZNF778, SEMA6C, UGT2B17, ANKRD52, TGIF2, EDARADD, DRP2, C8orf34, LRRC57, HELB, ARL11, SLC60A1, ZNF442, NBPF10, PRR5L, IL32, DOP1B, NFKB2, GALNT4, IRS2, ZBTB47, SPRY4, ZNF774, LMBR1L, NPIPB2, TMEM81, PPP1R13B, MXD3, S100A3, ST6GAL2, SERPINB10, WIPF1, DEPDC4, ING1, TJP3, ARID3B, DDX6, DIPK2A, RAP2B, MED13, RAPGEFL1, WIPF2, DNAJC6, FBXO43, RUNX2, MAP2K6, EGLN2, RANBP10, TSC22D2, TCAF2, ZNF578, DDN, RRBP1, NHLRC1, WIPF3, KRT78, TNFAIP2, ROR1, TFAP4, NETO1, SRCAP, KCTD11, NBPF12, RHOBTB1, ZNF334, TNIP3, KIF15, DSTYK, FGF1, KDM5C, ANKHD1, TUBB3, GDF6, PIM1, KLRC2, MYH9, TAF4, MTX3, ZNF333, TMPRSS11E, FGF7, ARHGEF5, RASGEF1B, ANKRD35, SRSF7, KRT80, HGD, SOSTDC1, GPATCH2L, LRATD2, ZNF264, ZNF280D, ZNF488, CDKL5, VNN1, GARRE1, GARIN1A, ZBTB18, MRM1, CYP1A1, EPHA2, PRR15L, HCAR2, SLC26A7, NYNRIN, CXXC5, BSN, INAVA, TNFSF10, TMPRSS2, ZBTB26, PTPN21, NUTM2E, WSB1, VSNL1, RGS16, ADORA2B, LRRC61, CXCL8, RNF187, WHAMM, IP6K3, WNT10A, CLSTN3, FLRT3, MEX3C, FIBIN, SPINK1, ZNF431, CD274, PRR15, POFUT4, DIABLO, TRIM3, DENND2C, RNF19B, PARD6B, MAP3K12, SHOC1, SAMSN1, FBXO34, SOCS1, SEMA6A, STC1, TLR5, ABRAXAS1, GRM8, DEPDC7, PREX1, EIF5A2, RPL3L, KLHL22, CLCN5, GXYLT1, SOX6, FAM181B, NHSL2, C1orf116, RBM11, TENT4A, NDUFAF4, MTF1, LYSMD4, RUBCN, TMEM139, RASA3, NUDT6, ANKRD11, SLC26A11, FBXO46, ZMYND8, IRX3, VGLL3, BEND3, MAPK7, CAPN5, NUDT18, TMEM97, IL10RA, MSS51, TNFRSF9, ANKRD40, GOLGA7B, SPOCD1, FAM216A, ZNF107, HAP1, STK40, STX19, NIFK, DCAF4L1, SPINK5, EFHC2, IGHMBP2, SQSTM1, ENTPD7, HPS5, H2BC14, BCL11B, TADA2B, SNX22, ZBED4, FBXL3, SERPINB4, LMO3, CEACAM6, DENND3, USF3, MPP2, EIF1AD, PDE4B, STOX2, SNX11, TCAF1, FAM13C, SLC6A14, PHLDB2, C1RL, MT-CO3, CD101, RAB11FIP1, CASP5, FGD6, ARID1A, DNM1, RBBP8, NKPD1, PRMT2IP, ARL14, MSX1, RDH16, SLC67A2, DOK3, TACSTD2, ATG2A, ZNF654, FAM209A, RASSF9, RGPD6, PCDHGB6, GASK1B, UBASH3B, CREBZF, SLC35D1, H1-3, BST1, MAML1, H3C3, CEP85L, RBM14-RBM4, ZNF112, RNF111, TCF7L1, CLDN4, CYP26B1, SIPA1L2, SLC20A2, PLCL1, NR5A2, ALKBH2, CYB561D1, LMO7, LPAR3, C1orf74, RHPN2, GOLGA6A, MCIDAS, FBXO32, KCND1, DDIT4L, FASTKD5, RAB7B, PTPN22, KHDC4, ERMARD, MARCHF3, OSMR, SPRY1, PLAU, ZFP28, RGCC, ETV3, ZSCAN9, RIGI, ZDHHC11, UGT1A1, WNT4, FOS, LGR5, FRG1, C18orf32, C2orf69, PLD6, FZD7, IFNL1, SKIL, AKT3, UPF1, SPTY2D1, SOCS7, MAST4, CYP1B1, ELOVL4, ZCCHC12, HSPB3, TP73, DNHD1, PAG1, PPP1R3G, NUPR1, PDE5A, PCDH17, CASP8AP2, ENC1, KANSL1L, MED13L, POU2F3, LRP12, UBN2, RORA, SLC9A2, SPRR4, ACVR1C, AKAP13, HS3ST1, RHPN1, LIN37, SLC47A2, CDK5R1, C2CD4A, BICRA, TSC22D3, SPTAN1, PTAFR, RGS17, CLCF1, SYNC, GNAO1, HDAC4, LASP1NB, CAPN14, HES7, MAFK, ERVK3-1, TRIM46, HTR3A, SNX16, TET1, LENG8, HOXD8, UGCG, FKRP, CXCL11, TNNT2, TFPI, ADH7, ZCCHC14, SPDYA, ASIC3, GRB2, SPMIP4, PDK4, PFN4, SHPK, ACAD8, TAC1, ARTN, TJP1, CRNN, RIPK2, ARHGAP20, GK5, C11orf87, COLGALT2, CORO6, RGS2, PLEKHF1, TENT5C, FZD5, OCLN, AGAP6, DOCK4, TIPE1, MC1R, VPS37C, CELF1, SOCS2, CSRP1, SLC41A1, SLFN5, CAPN3, PAK6, NLGN4X, CYTH1, JARID2, NOTCH2NLC, CHST4, TBC1D3K, MYB, PPFIA1, EPSTI1, SACK1B, RABGGTA, TRIM66, H1-5, ZNF345, CCDC51, ERVMER34-1, NFKBIE, SLC6A13, RND1, ZNF714, EMILIN2, ZNF426, FOXD1, IPMK, CDKN2B, PDE3B, PINLYP, CARD10, SCNN1B, MTSS2, CDCA7, PHC2, ITGA5, SPEN, KLK10, ENO2, CTAGE4, CYP4B1, LNX2, ACKR3, FEM1B, ZNF525, ST14, EGFL6, KIF3A, RERG, DHRS11, PDPN, PRAG1, MTCP1, ZNF707, CCDC169, ASB1, KMT2A, FAM50B, IKZF2, PHYHIP, HERC2, MOSMO, FHIP1A, SOX4, CNEP1R1, UBR4, ASB13, SETD1B, ADM, JADE2, LURAP1, KRT76, ZNF445, PTPRO, TOR1AIP2, PPP1R3B, KLF6, SERPINI2, LINC02798, HELZ2, ICAM1, PTGER4, TMEM223, H2BC6, NAV3, SERPINE3, MINDY2, HPGD, MT-ND5, FREY1, SLC25A25, ZNF750, ARC, MSMB, MMACHC, MT-ATP6, H2AC21, SLC40A1, MRAP2, REXO1, SMIM13, MESP2, CLDN16, EPHA7, LRRC8B, FOXA1, TBC1D20, METRNL, KLK6, ARHGAP24, POLR3E, FAM3D, ZBTB43, IL1R1, TLE4, KDM6B, JMJD7, MIMS1, B3GALT9, DTX3, CHIC2, ZNF823, MEIS1, SKI, RNF223, NR4A3, EPPK1, SLC6A15, GFOD2, SH3BP5, POLG, CD1D, RORB, FADD, ZNFX1, RIMOC1, SMPD3, YPEL1, TTN, CSRNP1, SOX2, MTMR14, TIMM9, PCSK1, GUCY1A1, SH3BP5L, FICD, CTDSP2, FGF5, TRIB2, EGR1, TMEM100, KCTD5, RLF, SLC24A4, SAMD13, MAGI1, PALMD, TMEM44, CLMP, BMP4, PLCXD2, AUTS2, F2RL1, ITSN2, ARID5A, TRIM7, SLC30A10, PDLIM4, FAM168B, ELAVL2, JMJD4, KCNJ12, C1orf198, ZNF572, GBA1, ZNF197, PROC, LPAR1, FAM43A, ZNF587, TSPYL4, ZZEF1, FRMD4A, EEIG1, ZNF304, STAMBPL1, VEGFC, ALDH1A2, SPRY2, TCEAL9, HSPA6, ZNF687, SNORC, NHSL1, ZNF596, RNF103, NR6A1, INPPL1, KMT2D, CDKL1, KCNJ2, IFNB1, MAP3K9, AKAP17A, IGFL4, MIDN, MARCKSL1, METTL8, SNAI1, EMC9, CHN1, SERTAD3, ZNF493, XK, UBTD2, BDNF, SMOX, ZMYND15, GNRH2, PRDM1, OTUD7B, BRD1, EHD1, ITPR1, CEL, POU2F2, SLC45A2, CYP24A1, PHLDB1, KBTBD3, YOD1, PLEKHA3, CXCL16, TMEM184A, LUZP1, TMEM106A, GTF2IRD1, ZBTB34, GRM2, RC3H2, H4C5, SPTSSB, RBBP5, TWIST1, MCC, CNR1, KHDRBS3, TTC6, GANC, LRGUK, EDN2, TLCD4-RWDD3, MN1, GPR19, TRMT5, RELL1, PHACTR3, ZNF417, DNAI3, CDKN2D, DNAJC27, ZFP41, CCDC160, ST3GAL4, RICTOR, NFIC, DPEP3, DUSP18, CCDC117, FAM228B, CDC42EP1, TOB1, WDR49, NOL12, FGFR1, KAT14, ZNF597, CUTA, ARL9, H2AC14, TRIM36, SOCS6, C3orf52, MACF1, ZNF646, HOXD1, BTBD7, CDHR4, PRICKLE1, FAM89A, ENDOU, KDR, SDR9C7, AMOTL2, ATXN7, SERPINB3, GCNA, ISL2, PRR16, CCN1, MAP2K3, TP63, SPOCK2, ZHX2, PLEKHO2, DHRS9, MSH4, CNTNAP2, MXD1, ZXDC, ARHGAP22, SRF, SOBP, CDH16, GLUL, PTX3, SDE2, NIPAL4, ARHGEF11, SPRED2, PPP1R3F, TLN1, ERRFI1, ZXDA, H2BC4, SLIT2, ANKRD37, BTG1, P2RY2, ST3GAL5, AKAP3, STX1A, SOX12, NIPAL1, GLI1, SLC41A2, RNF24, GBP5, SP6, H4C13, NGFR, ADAM8, CD36, RIPPLY2, ST18, NFAT5, SLC35F1, ZSWIM5, MT-CYB, CAMSAP1, SLC27A2, CREBBP, SPTBN5, GPRIN1, HILPDA, ZBED6, RASA2, BAMBI, IBA57, ATP2A1, KRTAP19-1, ADNP2, RASIP1, LMOD1, IGFN1, HSPA2, ZC2HC1C, HEXIM1, APCDD1L, KBTBD2, SLC22A14, CFLAR, SNIP1, CSRNP2, FAM110C, SOHLH2, PHKG1, KRTCAP2, MAP1S, PPARD, TNFSF14, INPP5E, LETM2, APOL4, BAIAP2, FSTL4, RIPOR2, KCNJ5, ZCCHC3, HES2, RASL11B, FNBP4, ZBTB40, IKZF4, EFNB2, ZBTB2, IL33R, LVRN, CHRNA9, TNFAIP8, RETREG3, MOB3B, TPPP, USP2, MCL1, IL23A, DPF3, NDEL1, EPB41L5, TRIM21, TNS2, EYA1, SLC6A8, CCDC186, FOLH1, IL20RA, EDN1, HTR7, MAP3K8, RAB3IP, EGR3, FA2H, FBRS, KAT6A, RCSD1, MCMDC2, AGO3, CMTR2, ATXN1L, MYO1E, ZBTB39, DLX5, NOSTRIN, HOXB7, PRXL2B, VANGL2, CES3, GCC1, ANKRD33B, ITGA2, NR4A2, HIVEP2, PI15, HIC1, BRPF1, EGLN1, FBXL12, KMT2B, LIPN, IFNL3, SIX2, AP3B2, RIBC1, ZNF485, APLN, PNPLA2, PTGS2, CEMIP2, SERPINB8, FEM1C, POLR2J3, ZKSCAN1, MYC, KLK13, PHF8, SGMS2, TIPIN, TMEM42, ACTRT3, CMKLR2, CHD2, ANKRD1, CBL, CDKN1A, HES6, ZNF136, ZNF468, KIAA0040, TSC1, BAG2, GBP1, AKNAD1, INHBA, MLXIP, BDKRB2, ZNF292, NKX2-8, TEX14, CABLES1, H3C8, ARL5B, VEGFA, F12, PDGFB, TMPRSS11F, LRRC8A, ZFC3H1, PCDH19, DNAJC12, CCDC17, DAPP1, WFIKKN1, TMEM47, CRAMP1, GAN, CCDC8, KDM2A, TMEM41A, MAK, EFR3B, PGM2L1, KDM3A, TRPV3, TCEAL3
Column: 41467_2024_49637_MOESM10_ESM.xlsx-Rd_3h_LW6_vs_Rd_3h_de_genes_ann-Unnamed_3

Paper: PMC11190229 (part 3 of 3)
